Paper: PMC4344889
Gene lists read by software from the paper's tables and supplementary files (Rummagene). Names were converted to human gene symbols, whatever the organism studied; row order is not kept.

Column: v1.xml-Table_7-Gene_Symbol
Genes (6): ADARB2 CD44 GALNTL6 GRIP1 KCNH7 NUAK1

Column: v1.xml-Table_8-Gene_Symbol
Genes (30): AKAP13 BTBD7 CAMK2G CBFA2T3 CC2D1A CD164 CHD7 CPEB3 CXXC5 ELK1 ELMOD2 FMNL2 GTPBP1 HAS3 ING3 KCNH8 MAPT MTAP NEK6 PHACTR2 PHF19 RECK RNF6 SDK1 SH3D19 SLC31A1 SNRK SOX6 TACC1 THRB

Column: v1.xml-Table_10-GeneSymbol
Genes (8): ATR CDKN2A CHEK1 CHEK2 CKS2 MDM2 PLK1 SFN
